Gene lists read by software from the paper's tables and supplementary files (Rummagene). Names were converted to human gene symbols, whatever the organism studied; row order is not kept.

Genes (14): CERS1, ASAH2, ASAH1, CERS2, SGMS1, CERS3, SMPD1, UGCG, ACER1, SGPP2, DEGS1, SPHK1, GALC, SPHK2
Column: 41598_2020_62823_MOESM5_ESM.xlsx-Supplementary_Table_S5-Unnamed_1
Caption: through Lipidomics Gateway (http://www.lipidmaps.org) and the MS/MS fragment ions19,20 through LIFT mode. Supplementary Fig. **S1**  Supplementary Information 5

Paper: PMC7145850
